Source: Rummagene, which extracts columns of genes from supplementary tables. Genes are given as human symbols even where the study used another organism, and not in the table's order.

Genes (1195): AAGAB, AARS1, ABCD3, ABCE1, ABCF2, ABHD18, ABHD5, ABI3BP, ACAA1, ACAT2, ACSL4, ACTB, ADAMTS5, ADM, ADO, ADRB1, AEBP2, AFAP1, AFF4, AGO4, AHRR, AIF1L, AKAP10, ALDH9A1, ALG8, ALKBH3, AMACR, AMMECR1, ANAPC13, ANKIB1, ANKRA2, ANKRD13C, ANO10, ANP32E, AP1G1, AP1S3, APH1B, APLP2, APPL1, APPL2, ARF1, ARFGEF2, ARHGEF10, ARID1B, ARIH1, ARL1, ARL5B, ARMC1, ARMC8, ARPC2, ARPC5, ARPP19, ARRDC3, ARRDC4, ASAP1, ASAP2, ASB7, ASCL2, ASF1B, ASH1L, ASPH, ASPM, ASXL2, ATF7IP, ATG5, ATM, ATMIN, ATOSA, ATOX1, ATP2A2, ATP2B4, ATP5PB, ATP7B, ATP8B1, ATR, ATRX, ATXN1, ATXN1L, ATXN3, ATXN7, AURKA, AXIN1, AXL, AZIN1, BACH2, BAZ2A, BAZ2B, BCAT1, BCAT2, BCL11A, BCL2L11, BCL2L13, BCL6, BDP1, BEND3, BLTP1, BMAL2, BMP7, BMPR1A, BRAF, BRD4, BRI3BP, BRMS1L, BSDC1, BSN, BTBD2, BTBD7, BTG2, BTK, C11orf24, C19orf12, C21orf91, C2orf69, C6orf62, CACFD1, CALD1, CAMK1D, CAND1, CANX, CAPRIN1, CASK, CASP1, CBX2, CBX4, CBX5, CCAR1, CCDC181, CCDC186, CCDC28A, CCDC47, CCDC88C, CCN2, CCND2, CCNE2, CCNJ, CCT5, CCT6A, CCT7, CD2AP, CD59, CD69, CDC27, CDH1, CDK13, CDK5R1, CDK6, CDK9, CDKAL1, CDKN1B, CDS1, CELF1, CELSR3, CEMIP2, CENPL, CEP135, CEP20, CEP55, CEP85, CERK, CERS6, CES2, CFL2, CHCHD5, CHD7, CHD9, CHKA, CHMP7, CIC, CLDN11, CLIC4, CLK1, CLOCK, CLPP, CLSPN, CLTA, CLTC, CNDP2, CNEP1R1, CNIH1, CNNM4, CNOT1, COG3, COL12A1, COL19A1, COL1A2, COL5A1, COPB1, COPS2, COQ8A, CORO1C, COX8A, CPEB2, CPEB3, CPEB4, CPLANE1, CPNE3, CPSF7, CREB3L2, CREBBP, CREBZF, CRK, CRKL, CSDE1, CSTF1, CTBP1, CTCF, CTNNB1, CTSZ, CTTNBP2NL, CUL4A, CUL5, CUX1, DAB2IP, DACH1, DAG1, DBF4, DBN1, DBT, DCAF12, DCAF6, DCAF8, DCBLD2, DCP2, DCTN2, DDI2, DDIT4, DDX17, DDX19A, DDX3X, DDX3Y, DDX5, DDX55, DDX6, DENND11, DENND4B, DEPDC1, DHRS7, DHX15, DHX36, DHX8, DICER1, DIPK2A, DKK3, DLG5, DMXL1, DNAJB12, DNAJB9, DNAJC13, DNAJC27, DNAL1, DOCK9, DORIP1, DPF3, DPPA4, DPY19L4, DPY30, DR1, DROSHA, DSCC1, DSE, DSEL, DSTN, DSTYK, DTX2, DUS2, DUSP1, DUSP10, DUSP12, DUSP4, DUSP5, DUSP6, DUSP8, DYRK1A, DYRK2, E2F3, EARS2, ECPAS, EDEM1, EDEM3, EDRF1, EEF1AKMT2, EFCAB14, EFNB2, EFR3A, EHBP1, EID2B, EIF1, EIF1AD, EIF4G2, EIF5B, ELAC2, ELK3, ELK4, ELOA, ELOF1, ELOVL4, ELP3, EMSY, ENO1, EP300, EPG5, EPS8, ERCC6L, ERGIC2, ERO1A, ESD, EVI5, EXOC5, EXTL2, EYA4, EZH1, FADD, FAM110C, FAM120A, FAM135A, FAM168B, FAM199X, FAM20C, FAM24B, FAM47E-STBD1, FAM91A1, FANCI, FANCM, FAR1, FARP2, FAU, FBN1, FBN2, FBXO28, FBXO30, FBXW11, FBXW2, FBXW7, FDPS, FEM1B, FEM1C, FGD4, FGF2, FHIP2A, FHL1, FHL2, FLAD1, FMN2, FNDC3B, FNIP1, FNIP2, FOSL2, FOXJ3, FOXN2, FOXN3, FPGT-TNNI3K, FREM2, FRY, FXR1, FYN, FZD6, G3BP2, GABPA, GADD45A, GALNT7, GAN, GAPVD1, GAREM1, GATA2, GATA6, GATAD2B, GATM, GCHFR, GCLC, GDAP2, GET4, GFPT2, GGCT, GID4, GIGYF2, GLCCI1, GLO1, GLYR1, GNA13, GNAI3, GNAQ, GNPDA1, GOLGA1, GOLGA3, GOLGA4, GOLGA8A, GOLGA8B, GOLIM4, GPATCH8, GPBP1L1, GPR137B, GPR137C, GPR180, GRAMD1B, GRAMD2B, GRAMD4, GRHL1, GSK3B, GSPT1, GSTP1, GTF2A1, GTF3C2, GTF3C4, GUCY1A1, GXYLT1, H2AC18, H2AC6, H2AZ2, H2BC5, H3-3B, H3-5, H4C3, HACD3, HAND1, HBP1, HCN2, HDAC2, HECTD1, HERC1, HERPUD2, HIF1AN, HIPK1, HIPK2, HIPK3, HIVEP1, HLA-DRA, HLA-E, HMGA2, HMGCR, HNF1B, HNRNPA1L2, HNRNPA2B1, HNRNPC, HNRNPH1, HNRNPK, HNRNPU, HOXA9, HOXC8, HPS6, HSP90B1, HSPA8, HSPD1, HTT, HUS1B, HYCC2, HYPK, IARS2, IBTK, IFI16, IGFBP5, IKZF2, IKZF5, IL10RB, IL6ST, INHBB, INSIG1, INSIG2, IPMK, IPO9, IQGAP2, IRAK1BP1, IRF1, IRGQ, IRS2, IRS4, ITCH, ITGA3, ITGA5, ITGA6, ITGA8, ITGAV, ITGB8, ITM2A, ITPR1, ITPR3, ITPRID2, JADE1, JADE2, JARID2, JMJD1C, JMY, JUN, KALRN, KAT2A, KAT6A, KATNB1, KBTBD2, KBTBD6, KCNC4, KCTD2, KCTD20, KCTD5, KCTD7, KDSR, KHNYN, KIAA0232, KIAA1671, KIF20A, KIF24, KIF3B, KIF5B, KIFBP, KLF11, KLF12, KLF2, KLF3, KLF4, KLF6, KLHDC10, KLHL15, KLHL28, KLHL3, KLHL42, KMT2A, KMT2C, KMT5B, KPNA1, KPNA5, KRAS, KRCC1, KRIT1, LAMC1, LAMP2, LAPTM4A, LATS1, LATS2, LBR, LCLAT1, LCOR, LDLR, LEPROT, LGR4, LHFPL2, LIMCH1, LIN54, LINS1, LLPH, LMBR1L, LMNB2, LMTK2, LNPEP, LONRF2, LONRF3, LRCH1, LRP3, LRPAP1, LRRC27, LRRC58, LRRCC1, LSM14A, LUC7L3, LUM, LYST, MACF1, MACIR, MAFK, MAL2, MAN2A1, MAP2K4, MAP3K20, MAP3K7, MAP4, MAPK1IP1L, MAPK8, MAPK9, MAPRE1, MARCHF3, MARCHF5, MARCHF7, MARCHF8, MARCHF9, MARCKS, MAST4, MBD6, MBNL1, MBNL2, MBNL3, MBOAT2, MBTD1, MCL1, MCM3, MCMBP, MCOLN2, MCUR1, MDM2, MECOM, MED13, MED13L, MED19, MEF2D, MEPCE, METTL21A, METTL6, MIA3, MICU1, MIER1, MIER3, MKI67, MKRN2, MMD, MOAP1, MPP3, MRPL37, MRPL44, MRPS21, MRPS35, MSL1, MSL3, MTAP, MTF1, MTF2, MTFMT, MTHFD2, MTMR1, MTMR6, MTMR9, MTO1, MTPN, MTR, MYC, MYCBP, MYH2, MYH9, MYLIP, MYNN, MYO18A, MYO1B, MYO1C, MYO5A, MYO5C, MYO6, N4BP2, NAA30, NAB1, NAGA, NCK2, NCOA2, NCOA3, NDC1, NDUFS1, NDUFS5, NECAP1, NEFH, NEFL, NEK7, NEO1, NEXMIF, NF2, NFAT5, NFATC2IP, NFIA, NFIC, NHSL1, NIBAN1, NLK, NOAZFP, NOL4L, NOLC1, NPTN, NPTX1, NR3C1, NRAS, NRF1, NRXN3, NSD1, NSF, NTN4, NUCKS1, NUCLEOLIN, NUDCD1, NUDT19, NUFIP2, NUP153, NUP155, NUP42, NUP43, OGA, OPHN1, ORC6, OSBPL2, OSBPL8, OSER1, OSGIN2, OTUD6A, OTUD6B, OTULIN, P3H2, P3H3, PA2G4, PAG1, PALLD, PAM, PANK3, PAPOLA, PAPSS2, PAWR, PAX3, PAX9, PCBP2, PCDH19, PCDH7, PCGF3, PCGF5, PCGF6, PCMTD1, PCNA, PCYT1B, PDE4D, PDHB, PDP2, PDPR, PDZD8, PEAK1, PELI1, PER2, PEX5, PFKFB4, PGBD2, PGR, PHACTR2, PHF10, PHF13, PHGDH, PHIP, PHLDB2, PHLPP2, PHTF1, PHTF2, PIAS4, PIGA, PIK3C2A, PIK3CB, PIP5K1C, PITPNA, PITPNM2, PKDCC, PKP4, PLA2G15, PLAG1, PLEKHA1, PLEKHB2, PLEKHG3, PLK2, PLP2, PLRG1, PMEPA1, PMM2, PMP22, PNISR, POGZ, POLR2D, POP1, POU2F1, PPCS, PPIP5K2, PPM1B, PPP1R12A, PPP1R12C, PPP1R15B, PPP1R37, PPP4R3A, PPP4R4, PPRC1, PPTC7, PRC1, PRDM15, PRDX3, PRDX5, PRKAR2A, PRKCE, PROX1, PRPF8, PRPSAP1, PRR11, PRRC2B, PRRC2C, PSMB6, PSMD12, PSMD2, PSMD5, PSMG3, PTAR1, PTBP1, PTBP3, PTCHD1, PTEN, PTGER4, PTGES2, PTPRD, PTPRJ, PUS7, PWP1, PWWP2A, QKI, QSER1, RAB11FIP1, RAB12, RAB21, RAB23, RAB29, RAB3B, RAB5A, RAB8B, RABEP1, RABGEF1, RAD17, RAD21, RAD23B, RAD54B, RALGAPB, RAN, RAP1GDS1, RAP2C, RAPGEF3, RASA1, RASAL2, RASSF3, RBBP6, RBFOX2, RBM10, RBM12, RBM27, RBM4, RBM47, RBMS2, RBPJ, RC3H2, RCOR1, RDH10, RECQL, RECQL5, REV3L, REXO1, RFFL, RFX1, RGL1, RHPN2, RIC1, RINT1, RLF, RNF103, RNF11, RNF139, RNF141, RNF145, RNF180, RNF182, RNF217, RNF38, RNF4, RNF44, RORA, RP2, RPL28, RPL3, RPL37, RPP14, RPS5, RPS6KA4, RPS8, RRBP1, RREB1, RRN3, RSBN1, RSPRY1, RTN4, S100A4, SACS, SAMD9L, SAP18, SAP30BP, SATB2, SBNO1, SCAF11, SCD, SCD5, SCLY, SCN8A, SDC2, SEC23A, SEL1L, SELENOT, SELP, SEMA3A, SERINC1, SERINC5, SERP1, SERTAD3, SESN3, SETD1B, SETD2, SETD5, SETD7, SETDB2, SETX, SF1, SF3B1, SFXN1, SFXN5, SGK3, SGPP1, SH3BP4, SH3D19, SH3PXD2A, SIK1, SIK2, SIKE1, SKI, SKIL, SKP1, SLAIN2, SLC11A2, SLC19A2, SLC1A5, SLC20A1, SLC25A32, SLC25A36, SLC25A38, SLC30A1, SLC33A1, SLC35A1, SLC35B3, SLC35E2B, SLC36A4, SLC37A3, SLC38A2, SLC39A8, SLC40A1, SLC4A7, SLC4A8, SLC60A2, SLC6A9, SLC7A11, SLC9A1, SLC9A7, SLFN5, SLX4, SMAD2, SMAD5, SMAP2, SMC1A, SMIM13, SMURF1, SNAPC1, SNN, SNRK, SNX13, SNX25, SNX3, SNX30, SOBP, SOX21, SOX4, SP3, SPAG5, SPARC, SPCS3, SPOPL, SPRYD4, SPTAN1, SRC, SREK1IP1, SRP9, SRPRA, SSH1, SSR2, SSX2IP, ST6GAL2, STAG1, STARD4, STC2, STEAP3, STK25, STK35, STK38, STRBP, STRN3, STYX, SUCLA2, SUFU, SUGP2, SUPT16H, SYNCRIP, SYNE2, SYNJ1, SYNPR, SYPL1, SYT1, SZRD1, TAB2, TAF1, TAF15, TANC2, TAOK1, TAS2R30, TBC1D10B, TBL1XR1, TBX3, TCF19, TCF3, TCF4, TECPR2, TEF, TENT4A, TENT5A, TES, TGFA, TGFBR1, TGIF1, TGS1, THAP12, THOC7, THUMPD1, TIAM2, TIMCC, TM9SF3, TMC7, TMCC1, TMED10, TMED5, TMEM184B, TMEM205, TMEM222, TMEM267, TMEM33, TMEM50A, TMEM50B, TMEM74, TMEM98, TMEM9B, TMF1, TMOD3, TMX4, TNFRSF11B, TNFRSF13B, TNKS, TNKS2, TNPO1, TNRC6B, TNRC6C, TOB1, TOR1AIP2, TPCN1, TPPP, TPT1, TRAF3, TRAM2, TRAP1, TRIB1, TRIM23, TRIM33, TRIP13, TRMT10C, TRMT6, TSC22D2, TSPAN3, TSPYL1, TSTD2, TTC9, TTI1, TTPAL, TUB, TUBB2B, TULP4, TUSC2, TUT4, TWIST1, TXLNA, TXLNG, U2AF2, U2SURP, UBAP2L, UBE2D3, UBE2G1, UBE2K, UBE2Q2, UBE2W, UBE2Z, UBE3C, UBIAD1, UBQLN1, UBR1, UBTD2, UBXN4, UCHL5, UGDH, UGP2, ULK1, UPF2, UQCRC2, USF2, USP1, USP11, USP28, USP31, USP33, USP36, USP38, USP45, USP9X, UTP15, VANGL1, VARS1, VAT1, VCF1, VCL, VCPKMT, VEZT, VIM, VKORC1L1, VLDLR, VPS35L, VPS37B, VPS41, VPS4B, VPS54, WAC, WASL, WDR20, WDR26, WDR37, WDR81, WEE1, WIPF2, WNT5A, WSB2, XBP1, XRCC5, XRN1, XYLT2, YIPF5, YPEL5, YWHAB, ZBTB18, ZBTB34, ZBTB37, ZBTB4, ZBTB7A, ZC3H11A, ZCCHC14, ZDHHC5, ZFC3H1, ZFHX3, ZFP91, ZFYVE21, ZHX1, ZKSCAN1, ZMYM4, ZNF121, ZNF140, ZNF148, ZNF211, ZNF217, ZNF224, ZNF24, ZNF264, ZNF267, ZNF28, ZNF354B, ZNF41, ZNF420, ZNF430, ZNF431, ZNF45, ZNF470, ZNF503, ZNF507, ZNF551, ZNF566, ZNF585A, ZNF598, ZNF615, ZNF644, ZNF654, ZNF672, ZNF678, ZNF681, ZNF687, ZNF703, ZNF721, ZNF730, ZNF770, ZNF772, ZNF780A, ZNF791, ZNF793, ZNF800, ZNF805, ZNF827, ZNF91, ZNHIT6, ZNRF2, ZSCAN25, ZSCAN26, ZXDA
Column: iovs-62-7-24_s003.xlsx-92a-3p-Unnamed_2
Caption: suggested that the seven differentially expressed miRNAs interacted with mRNA transcripts of 2919 genes (**Supplemental File 3**)  Supplement 3

Genes (1195): AAGAB, AARS1, ABCD3, ABCE1, ABCF2, ABHD18, ABHD5, ABI3BP, ACAA1, ACAT2, ACSL4, ACTB, ADAMTS5, ADM, ADO, ADRB1, AEBP2, AFAP1, AFF4, AGO4, AHRR, AIF1L, AKAP10, ALDH9A1, ALG8, ALKBH3, AMACR, AMMECR1, ANAPC13, ANKIB1, ANKRA2, ANKRD13C, ANO10, ANP32E, AP1G1, AP1S3, APH1B, APLP2, APPL1, APPL2, ARF1, ARFGEF2, ARHGEF10, ARID1B, ARIH1, ARL1, ARL5B, ARMC1, ARMC8, ARPC2, ARPC5, ARPP19, ARRDC3, ARRDC4, ASAP1, ASAP2, ASB7, ASCL2, ASF1B, ASH1L, ASPH, ASPM, ASXL2, ATF7IP, ATG5, ATM, ATMIN, ATOSA, ATOX1, ATP2A2, ATP2B4, ATP5PB, ATP7B, ATP8B1, ATR, ATRX, ATXN1, ATXN1L, ATXN3, ATXN7, AURKA, AXIN1, AXL, AZIN1, BACH2, BAZ2A, BAZ2B, BCAT1, BCAT2, BCL11A, BCL2L11, BCL2L13, BCL6, BDP1, BEND3, BLTP1, BMAL2, BMP7, BMPR1A, BRAF, BRD4, BRI3BP, BRMS1L, BSDC1, BSN, BTBD2, BTBD7, BTG2, BTK, C11orf24, C19orf12, C21orf91, C2orf69, C6orf62, CACFD1, CALD1, CAMK1D, CAND1, CANX, CAPRIN1, CASK, CASP1, CBX2, CBX4, CBX5, CCAR1, CCDC181, CCDC186, CCDC28A, CCDC47, CCDC88C, CCN2, CCND2, CCNE2, CCNJ, CCT5, CCT6A, CCT7, CD2AP, CD59, CD69, CDC27, CDH1, CDK13, CDK5R1, CDK6, CDK9, CDKAL1, CDKN1B, CDS1, CELF1, CELSR3, CEMIP2, CENPL, CEP135, CEP20, CEP55, CEP85, CERK, CERS6, CES2, CFL2, CHCHD5, CHD7, CHD9, CHKA, CHMP7, CIC, CLDN11, CLIC4, CLK1, CLOCK, CLPP, CLSPN, CLTA, CLTC, CNDP2, CNEP1R1, CNIH1, CNNM4, CNOT1, COG3, COL12A1, COL19A1, COL1A2, COL5A1, COPB1, COPS2, COQ8A, CORO1C, COX8A, CPEB2, CPEB3, CPEB4, CPLANE1, CPNE3, CPSF7, CREB3L2, CREBBP, CREBZF, CRK, CRKL, CSDE1, CSTF1, CTBP1, CTCF, CTNNB1, CTSZ, CTTNBP2NL, CUL4A, CUL5, CUX1, DAB2IP, DACH1, DAG1, DBF4, DBN1, DBT, DCAF12, DCAF6, DCAF8, DCBLD2, DCP2, DCTN2, DDI2, DDIT4, DDX17, DDX19A, DDX3X, DDX3Y, DDX5, DDX55, DDX6, DENND11, DENND4B, DEPDC1, DHRS7, DHX15, DHX36, DHX8, DICER1, DIPK2A, DKK3, DLG5, DMXL1, DNAJB12, DNAJB9, DNAJC13, DNAJC27, DNAL1, DOCK9, DORIP1, DPF3, DPPA4, DPY19L4, DPY30, DR1, DROSHA, DSCC1, DSE, DSEL, DSTN, DSTYK, DTX2, DUS2, DUSP1, DUSP10, DUSP12, DUSP4, DUSP5, DUSP6, DUSP8, DYRK1A, DYRK2, E2F3, EARS2, ECPAS, EDEM1, EDEM3, EDRF1, EEF1AKMT2, EFCAB14, EFNB2, EFR3A, EHBP1, EID2B, EIF1, EIF1AD, EIF4G2, EIF5B, ELAC2, ELK3, ELK4, ELOA, ELOF1, ELOVL4, ELP3, EMSY, ENO1, EP300, EPG5, EPS8, ERCC6L, ERGIC2, ERO1A, ESD, EVI5, EXOC5, EXTL2, EYA4, EZH1, FADD, FAM110C, FAM120A, FAM135A, FAM168B, FAM199X, FAM20C, FAM24B, FAM91A1, FANCI, FANCM, FAR1, FARP2, FAU, FBN1, FBN2, FBXO28, FBXO30, FBXW11, FBXW2, FBXW7, FDPS, FEM1B, FEM1C, FGD4, FGF2, FHIP2A, FHL1, FHL2, FLAD1, FMN2, FNDC3B, FNIP1, FNIP2, FOSL2, FOXJ3, FOXN2, FOXN3, FPGT-TNNI3K, FREM2, FRY, FXR1, FYN, FZD6, G3BP2, GABPA, GADD45A, GALNT7, GAN, GAPVD1, GAREM1, GATA2, GATA6, GATAD2B, GATM, GCHFR, GCLC, GDAP2, GET4, GFPT2, GGCT, GID4, GIGYF2, GLCCI1, GLO1, GLYR1, GNA13, GNAI3, GNAQ, GNPDA1, GOLGA1, GOLGA3, GOLGA4, GOLGA8A, GOLGA8B, GOLIM4, GPATCH8, GPBP1L1, GPR137B, GPR137C, GPR180, GRAMD1B, GRAMD2B, GRAMD4, GRHL1, GSK3B, GSPT1, GSTP1, GTF2A1, GTF3C2, GTF3C4, GUCY1A1, GXYLT1, H2AC6, H2AZ2, H2BC5, H3-3B, H3-5, H4C3, HACD3, HAND1, HBP1, HCN2, HDAC2, HECTD1, HERC1, HERPUD2, HIF1AN, HIPK1, HIPK2, HIPK3, HIVEP1, HLA-DRA, HLA-E, HMGA2, HMGCR, HNF1B, HNRNPA1L2, HNRNPA2B1, HNRNPC, HNRNPH1, HNRNPK, HNRNPU, HOXA9, HOXC8, HPS6, HSP90B1, HSPA8, HSPD1, HTT, HUS1B, HYCC2, HYPK, IARS2, IBTK, IFI16, IGFBP5, IKZF2, IKZF5, IL10RB, IL6ST, INHBB, INSIG1, INSIG2, IPMK, IPO9, IQGAP2, IRAK1BP1, IRF1, IRGQ, IRS2, IRS4, ITCH, ITGA3, ITGA5, ITGA6, ITGA8, ITGAV, ITGB8, ITM2A, ITPR1, ITPR3, ITPRID2, JADE1, JADE2, JARID2, JMJD1C, JMY, JUN, KALRN, KAT2A, KAT6A, KATNB1, KBTBD2, KBTBD6, KCNC4, KCTD2, KCTD20, KCTD5, KCTD7, KDSR, KHNYN, KIAA0232, KIAA1671, KIF20A, KIF24, KIF3B, KIF5B, KIFBP, KLF11, KLF12, KLF2, KLF3, KLF4, KLF6, KLHDC10, KLHL15, KLHL28, KLHL3, KLHL42, KMT2A, KMT2C, KMT5B, KPNA1, KPNA5, KRAS, KRCC1, KRIT1, LAMC1, LAMP2, LAPTM4A, LATS1, LATS2, LBR, LCLAT1, LCOR, LDLR, LEPROT, LGR4, LHFPL2, LIMCH1, LIN54, LINS1, LLPH, LMBR1L, LMNB2, LMTK2, LNPEP, LONRF2, LONRF3, LRCH1, LRP3, LRPAP1, LRRC27, LRRC58, LRRCC1, LSM14A, LUC7L3, LUM, LYST, MACF1, MACIR, MAFK, MAL2, MAN2A1, MAP2K4, MAP3K20, MAP3K7, MAP4, MAPK1IP1L, MAPK8, MAPK9, MAPRE1, MARCHF3, MARCHF5, MARCHF7, MARCHF8, MARCHF9, MARCKS, MARS1, MAST4, MBD6, MBNL1, MBNL2, MBNL3, MBOAT2, MBTD1, MCL1, MCM3, MCMBP, MCOLN2, MCUR1, MDM2, MECOM, MED13, MED13L, MED19, MEF2D, MEPCE, METTL21A, METTL6, MIA3, MICU1, MIER1, MIER3, MKI67, MKRN2, MMD, MOAP1, MPP3, MRPL37, MRPL44, MRPS21, MRPS35, MSL1, MSL3, MTAP, MTF1, MTF2, MTFMT, MTHFD2, MTMR1, MTMR6, MTMR9, MTO1, MTPN, MTR, MYC, MYCBP, MYH2, MYH9, MYLIP, MYNN, MYO18A, MYO1B, MYO1C, MYO5A, MYO5C, MYO6, N4BP2, NAA30, NAB1, NAGA, NCK2, NCOA2, NCOA3, NDC1, NDUFS1, NDUFS5, NECAP1, NEFH, NEFL, NEK7, NEO1, NEXMIF, NF2, NFAT5, NFATC2IP, NFIA, NFIC, NHSL1, NIBAN1, NLK, NOAZFP, NOL4L, NOLC1, NPTN, NPTX1, NR3C1, NRAS, NRF1, NRXN3, NSD1, NSF, NTN4, NUCKS1, NUCLEOLIN, NUDCD1, NUDT19, NUFIP2, NUP153, NUP155, NUP42, NUP43, OGA, OPHN1, ORC6, OSBPL2, OSBPL8, OSER1, OSGIN2, OTUD6A, OTUD6B, OTULIN, P3H2, P3H3, PA2G4, PAG1, PALLD, PAM, PANK3, PAPOLA, PAPSS2, PAWR, PAX3, PAX9, PCBP2, PCDH19, PCDH7, PCGF3, PCGF5, PCGF6, PCMTD1, PCNA, PCYT1B, PDE4D, PDHB, PDP2, PDPR, PDZD8, PEAK1, PELI1, PER2, PEX5, PFKFB4, PGBD2, PGR, PHACTR2, PHF10, PHF13, PHGDH, PHIP, PHLDB2, PHLPP2, PHTF1, PHTF2, PIAS4, PIGA, PIK3C2A, PIK3CB, PIP5K1C, PITPNA, PITPNM2, PKDCC, PKP4, PLA2G15, PLAG1, PLEKHA1, PLEKHB2, PLEKHG3, PLK2, PLP2, PLRG1, PMEPA1, PMM2, PMP22, PNISR, POGZ, POLR2D, POP1, POU2F1, PPCS, PPIP5K2, PPM1B, PPP1R12A, PPP1R12C, PPP1R15B, PPP1R37, PPP4R3A, PPP4R4, PPRC1, PPTC7, PRC1, PRDM15, PRDX3, PRDX5, PRKAR2A, PRKCE, PROX1, PRPF8, PRPSAP1, PRR11, PRRC2C, PSMB6, PSMD12, PSMD2, PSMD5, PSMG3, PTAR1, PTBP1, PTBP3, PTCHD1, PTEN, PTGER4, PTGES2, PTPRD, PTPRJ, PUS7, PWP1, PWWP2A, QKI, QSER1, RAB11FIP1, RAB12, RAB21, RAB23, RAB29, RAB3B, RAB5A, RAB8B, RABEP1, RABGEF1, RAD17, RAD21, RAD23B, RAD54B, RALGAPB, RAN, RAP1GDS1, RAP2C, RAPGEF3, RASA1, RASAL2, RASSF3, RBBP6, RBFOX2, RBM10, RBM12, RBM27, RBM4, RBM47, RBMS2, RBPJ, RC3H2, RCOR1, RDH10, RECQL, RECQL5, REV3L, REXO1, RFFL, RFX1, RGL1, RHPN2, RIC1, RINT1, RLF, RNF103, RNF11, RNF139, RNF141, RNF145, RNF180, RNF182, RNF217, RNF38, RNF4, RNF44, RORA, RP2, RPL28, RPL3, RPL37, RPP14, RPS5, RPS6KA4, RPS8, RRBP1, RREB1, RRN3, RSBN1, RSPRY1, RTN4, S100A4, SACS, SAMD9L, SAP18, SAP30BP, SATB2, SBNO1, SCAF11, SCD, SCD5, SCLY, SCN8A, SDC2, SEC23A, SEL1L, SELENOT, SELP, SEMA3A, SERINC1, SERINC5, SERP1, SERTAD3, SESN3, SETD1B, SETD2, SETD5, SETD7, SETDB2, SETX, SF1, SF3B1, SFXN1, SFXN5, SGK3, SGPP1, SH3BP4, SH3D19, SH3PXD2A, SIK1, SIK2, SIKE1, SKI, SKIL, SKP1, SLAIN2, SLC11A2, SLC19A2, SLC1A5, SLC20A1, SLC25A32, SLC25A36, SLC25A38, SLC30A1, SLC33A1, SLC35A1, SLC35B3, SLC35E2B, SLC36A4, SLC37A3, SLC38A2, SLC39A8, SLC40A1, SLC4A7, SLC4A8, SLC60A2, SLC6A9, SLC7A11, SLC9A1, SLC9A7, SLFN5, SLX4, SMAD2, SMAD5, SMAP2, SMC1A, SMIM13, SMURF1, SNAPC1, SNN, SNRK, SNX13, SNX25, SNX3, SNX30, SOBP, SOX21, SOX4, SP3, SPAG5, SPARC, SPCS3, SPOPL, SPRYD4, SPTAN1, SRC, SREK1IP1, SRP9, SRPRA, SSH1, SSR2, SSX2IP, ST6GAL2, STAG1, STARD4, STBD1, STC2, STEAP3, STK25, STK35, STK38, STRBP, STRN3, STYX, SUCLA2, SUFU, SUGP2, SUPT16H, SYN2, SYNCRIP, SYNE2, SYNJ1, SYNPR, SYPL1, SYT1, SZRD1, TAB2, TAF1, TAF15, TANC2, TAOK1, TAS2R30, TBC1D10B, TBL1XR1, TBX3, TCF19, TCF3, TCF4, TECPR2, TEF, TENT4A, TENT5A, TES, TGFA, TGFBR1, TGIF1, TGS1, THAP12, THOC7, THUMPD1, TIAM2, TIMCC, TM9SF3, TMC7, TMCC1, TMED10, TMED5, TMEM184B, TMEM205, TMEM222, TMEM267, TMEM33, TMEM50A, TMEM50B, TMEM74, TMEM98, TMEM9B, TMF1, TMOD3, TMX4, TNFRSF11B, TNFRSF13B, TNKS, TNKS2, TNPO1, TNRC6B, TNRC6C, TOB1, TOR1AIP2, TPCN1, TPPP, TPT1, TRAF3, TRAM2, TRAP1, TRIB1, TRIM23, TRIM33, TRIP13, TRMT10C, TRMT6, TSC22D2, TSPAN3, TSPYL1, TSTD2, TTC9, TTI1, TTPAL, TUB, TUBB2B, TULP4, TUSC2, TUT4, TWIST1, TXLNA, TXLNG, U2AF2, U2SURP, UBAP2L, UBE2D3, UBE2G1, UBE2K, UBE2Q2, UBE2W, UBE2Z, UBE3C, UBIAD1, UBQLN1, UBR1, UBTD2, UBXN4, UCHL5, UGDH, UGP2, ULK1, UPF2, UQCRC2, USF2, USP1, USP11, USP28, USP31, USP33, USP36, USP38, USP45, USP9X, UTP15, VANGL1, VARS1, VAT1, VCF1, VCL, VCPKMT, VEZT, VIM, VKORC1L1, VLDLR, VPS35L, VPS37B, VPS41, VPS4B, VPS54, WAC, WASL, WDR20, WDR26, WDR37, WDR81, WEE1, WIPF2, WNT5A, WSB2, XBP1, XRCC5, XRN1, XYLT2, YIPF5, YPEL5, YWHAB, ZBTB18, ZBTB34, ZBTB37, ZBTB4, ZBTB7A, ZC3H11A, ZCCHC14, ZDHHC5, ZFC3H1, ZFHX3, ZFP91, ZFYVE21, ZHX1, ZKSCAN1, ZMYM4, ZNF121, ZNF140, ZNF148, ZNF211, ZNF217, ZNF224, ZNF24, ZNF264, ZNF267, ZNF28, ZNF354B, ZNF41, ZNF420, ZNF430, ZNF431, ZNF45, ZNF470, ZNF503, ZNF507, ZNF551, ZNF566, ZNF585A, ZNF598, ZNF615, ZNF644, ZNF654, ZNF672, ZNF678, ZNF681, ZNF687, ZNF703, ZNF721, ZNF730, ZNF770, ZNF772, ZNF780A, ZNF791, ZNF793, ZNF800, ZNF805, ZNF827, ZNF91, ZNHIT6, ZNRF2, ZSCAN25, ZSCAN26, ZXDA
Column: iovs-62-7-24_s003.xlsx-92a-3p-Unnamed_3
Caption: suggested that the seven differentially expressed miRNAs interacted with mRNA transcripts of 2919 genes (**Supplemental File 3**)  Supplement 3

Genes (276): ABLIM1, ACACA, ACBD3, ACTB, ADIPOR2, AGTPBP1, AKIRIN1, ANKRD36C, AP1B1, APH1A, ARGLU1, ARHGAP12, ARID1A, ARID4B, ARL6IP1, ARL6IP6, ASAP2, ATL3, ATP1A1, ATP6AP1, ATP6V1C1, ATXN7L2, ATXN7L3, ATXN7L3B, BCL2, BCO1, BIRC6, BNIP3L, BRD4, BRWD1, BTAF1, BTBD7, BTN3A3, C2CD5, C6orf62, CACUL1, CARMIL1, CASP9, CCDC117, CCDC198, CCDC57, CD4, CDC123, CDC23, CDCA8, CDK17, CELSR3, CEP43, CERS1, CHAC1, CHD1, CLCC1, CLIP1, CLPTM1, COLGALT1, COPB2, COX16, CPSF2, CPSF7, CRAMP1, CREBL2, DCUN1D2, DDX21, DDX3X, DDX42, DELE1, DESI1, DIS3, DPP9, DSP, DVL3, DYRK1A, E2F7, ECE1, EEA1, EMP1, ENDOD1, ENSA, ETF1, ETFBKMT, FAF2, FAM13B, FBN1, FBXW2, FEM1B, FYCO1, G3BP1, G3BP2, GABRB3, GAN, GDA, GDF2, GID8, GLCE, GLIPR1, GMPPB, GOLIM4, GPBP1L1, GPSM1, GXYLT1, H3-3B, HBP1, HIGD2A, HIPK1, HNRNPH1, ITGB8, ITPK1, JMJD1C, KCNAB2, KDM2A, KIF5B, KIF5C, KIFC3, KLHDC10, KLHL20, KLHL42, KMT2A, LDHA, LDLR, LMBRD2, LRRFIP1, MAF1, MAP1B, MAP3K21, MAP4, MAPK14, MARF1, MDN1, MET, MIDEAS, MKNK2, MLXIP, MRE11, MRPS27, MSH6, MSL2, MTF2, MTMR10, MTMR2, MTR, MYO1B, MYPOP, NAV1, NCALD, NCBP1, NCEH1, NCOA2, NF1, NF2, NFIA, NME3, NOP9, NPC1, NR2C2, NR2F1, NR3C1, NR4A1, NRAS, NT5DC3, NUCKS1, OSBP2, PCLO, PCNX4, PDXDC1, PEX19, PHF3, PHGDH, PHIP, PITPNA, PLAGL2, PLCG1, PLEKHF2, PPT1, PRCC, PRMT2IP, PRR14L, PRRC2C, PTEN, PUM2, PWWP2A, PYCR2, RAB21, RAB5A, RAB5IF, RALGPS1, RBM12, RBM12B, RCC1, RELT, RER1, RIPOR1, RNF187, ROBO1, RPL28, RPL7A, RPL8, RPS21, RPS6KB1, RSRC2, RUVBL1, SAMD1, SAMD9L, SAR1A, SEC16A, SEC63, SERPINB1, SERTAD2, SETD1A, SGMS1, SH2D6, SIN3A, SIRT1, SLAIN2, SLC25A28, SLC35A3, SLC39A14, SLC3A2, SLC7A6, SLIRP, SMAD4, SMC2, SPEN, SPHK2, SPRTN, SRRM2, SRSF3, ST6GALNAC6, STX16, STX3, SYPL1, SYT16, TAB2, TAF1, TANC1, TASOR2, TBCD, TEAD1, TERF2, TFAM, THAP6, TIAM1, TMEM130, TMEM222, TMF1, TNFRSF10B, TNKS, TRAPPC9, TSC22D2, TTK, UBE3B, UHMK1, UROS, USP40, VASH2, VEZT, VIM, VPS4B, WDR6, XPO1, ZBTB9, ZC3H14, ZDHHC20, ZFAND6, ZNF100, ZNF233, ZNF275, ZNF326, ZNF367, ZNF451, ZNF600, ZNF644, ZNF680, ZNF711, ZNF791, ZNF800, ZSCAN21
Column: iovs-62-7-24_s003.xlsx-486-5p-Unnamed_2
Caption: suggested that the seven differentially expressed miRNAs interacted with mRNA transcripts of 2919 genes (**Supplemental File 3**)  Supplement 3

Genes (277): ABLIM1, ACACA, ACBD3, ACTB, ADIPOR2, AGTPBP1, AKIRIN1, ANKRD36C, AP1B1, APH1A, ARGLU1, ARHGAP12, ARID1A, ARID4B, ARL6IP1, ARL6IP6, ASAP2, ATL3, ATP1A1, ATP6AP1, ATP6V1C1, ATXN7L2, ATXN7L3, ATXN7L3B, BCL2, BCO1, BIRC6, BNIP3L, BRD4, BRWD1, BTAF1, BTBD7, BTN3A3, C2CD5, C6orf62, CACUL1, CARMIL1, CASP9, CCDC117, CCDC198, CCDC57, CD4, CDC123, CDC23, CDCA8, CDK17, CELSR3, CEP43, CERS1, CHAC1, CHD1, CLCC1, CLIP1, CLPTM1, COLGALT1, COPB2, COX16, CPSF2, CPSF7, CRAMP1, CREBL2, DCUN1D2, DDX21, DDX3X, DDX42, DELE1, DESI1, DIS3, DPP9, DSP, DVL3, DYRK1A, E2F7, ECE1, EEA1, EMP1, ENDOD1, ENSA, ETF1, ETFBKMT, FAF2, FAM13B, FBN1, FBXW2, FEM1B, FYCO1, G3BP1, G3BP2, GABRB3, GAN, GDA, GDF2, GID8, GLCE, GLIPR1, GMPPB, GOLIM4, GPBP1L1, GPSM1, GXYLT1, H3-3B, HBP1, HIGD2A, HIPK1, HNRNPH1, ITGB8, ITPK1, JMJD1C, KCNAB2, KDM2A, KIF5B, KIF5C, KIFC3, KLHDC10, KLHL20, KLHL42, KMT2A, LDHA, LDLR, LMBRD2, LRRFIP1, MAF1, MAP1B, MAP3K21, MAP4, MAPK14, MARF1, MDN1, MET, MIDEAS, MKNK2, MLXIP, MRE11, MRPS27, MSH6, MSL2, MTF2, MTMR10, MTMR2, MTR, MYO1B, MYPOP, NAV1, NCALD, NCBP1, NCEH1, NCOA2, NF1, NF2, NFIA, NME3, NOP9, NPC1, NR2C2, NR2F1, NR3C1, NR4A1, NRAS, NT5DC3, NUCKS1, OSBP2, PCLO, PCNX4, PDXDC1, PEX19, PHF3, PHGDH, PHIP, PITPNA, PLAGL2, PLCG1, PLEKHF2, PPT1, PRCC, PRMT2IP, PRR14L, PRRC2C, PTEN, PUM2, PWWP2A, PYCR2, RAB21, RAB5A, RAB5IF, RALGPS1, RBM12, RBM12B, RCC1, RELT, RER1, RIPOR1, RNF187, ROBO1, RPL28, RPL7A, RPL8, RPS21, RPS6KB1, RSRC2, RUVBL1, SAMD1, SAMD9L, SAR1A, SEC16A, SEC63, SEPTIN7, SERPINB1, SERTAD2, SETD1A, SGMS1, SH2D6, SIN3A, SIRT1, SLAIN2, SLC25A28, SLC35A3, SLC39A14, SLC3A2, SLC7A6, SLIRP, SMAD4, SMC2, SPEN, SPHK2, SPRTN, SRRM2, SRSF3, ST6GALNAC6, STX16, STX3, SYPL1, SYT16, TAB2, TAF1, TANC1, TASOR2, TBCD, TEAD1, TERF2, TFAM, THAP6, TIAM1, TMEM130, TMEM222, TMF1, TNFRSF10B, TNKS, TRAPPC9, TSC22D2, TTK, UBE3B, UHMK1, UROS, USP40, VASH2, VEZT, VIM, VPS4B, WDR6, XPO1, ZBTB9, ZC3H14, ZDHHC20, ZFAND6, ZNF100, ZNF233, ZNF275, ZNF326, ZNF367, ZNF451, ZNF600, ZNF644, ZNF680, ZNF711, ZNF791, ZNF800, ZSCAN21
Column: iovs-62-7-24_s003.xlsx-486-5p-Unnamed_3
Caption: suggested that the seven differentially expressed miRNAs interacted with mRNA transcripts of 2919 genes (**Supplemental File 3**)  Supplement 3

Genes (26): ADAD1, ADGRD1, ADNP, BMI1, BRAF, CAB39, HNRNPA2B1, KBTBD6, MYC, PFAS, PIK3CA, PRKAA1, PSMB8, RNF19A, SASH1, SNRNP35, STK11, SUPT16H, UBB, UBE2H, UQCRQ, WASL, WDR1, WDR26, WDR45B, ZNF551
Column: iovs-62-7-24_s003.xlsx-451a-Unnamed_2; iovs-62-7-24_s003.xlsx-451a-Unnamed_3
Caption: suggested that the seven differentially expressed miRNAs interacted with mRNA transcripts of 2919 genes (**Supplemental File 3**)  Supplement 3

Paper: PMC8237107 (part 6 of 6)
